Gene lists read by software from the paper's tables and supplementary files (Rummagene). Names were converted to human gene symbols, whatever the organism studied; row order is not kept.

Genes (1354): AAAS ABCB11 ABHD12B ABHD16B ACADVL ACKR5 ACOXL ACP3 ACRBP ACSL3 ACTG1 ADAM12 ADAM19 ADAM28 ADAM8 ADAMTS10 ADAMTS4 ADAMTS8 ADAMTSL1 ADCY4 ADGRA3 ADGRE1 ADGRE2 ADGRG3 ADIRF ADM5 ADPRH AGPAT2 AGTRAP AGXT AHNAK AIF1 AKAP19 AKNA AKR7A3 ALDH16A1 ALOX12 ALOX15B ALOX5AP ALPL AMBP AMDHD2 AMT ANGPTL2 ANK2 ANKK1 ANKRD13D ANKRD2 ANKRD22 ANKRD30BL ANKRD66 ANO10 AOAH AOC2 AP1G2 AP2A1 APEX1 APOBEC4 APOE APOL3 AQP10 AQP9 ARAP3 ARC ARG1 ARHGEF39 ARID5B ARL5C ARL9 ARMC10 ARRDC5 ARTN ASB2 ASGR2 ASRGL1 ASXL1 ATAD3B ATAD3C ATG16L2 ATG4C ATOH8 ATOSB ATP2B2 ATP2C1 ATP5MGL ATP6V1D ATP8B1 ATXN10 AVEN B3GALNT1 B3GNT3 B3GNT6 BAHD1 BARHL1 BATF2 BAZ1A BAZ2B BBC3 BCAM BCAN BCAT1 BCKDK BCL2L15 BCL2L2-PABPN1 BDH2 BEAN1 BEND7 BFSP1 BHMT2 BIRC3 BMAL2 BMP10 BPIFA1 BRINP1 BSDC1 BSPRY BST1 BTBD16 BTBD8 BTC BTG3 BTNL9 C10orf105 C10orf95 C11orf42 C11orf86 C14orf39 C14orf93 C15orf62 C19orf73 C1QL4 C1QTNF3 C1QTNF4 C1QTNF7 C1orf162 C1orf167 C20orf203 C20orf96 C22orf15 C2orf72 C3AR1 C4BPA C6orf132 CA14 CACNA2D2 CACNA2D4 CACNG5 CACNG8 CALML4 CAMK1 CAMK2N2 CAMKV CAMP CAP2 CAPSL CARD6 CARD9 CARHSP1 CARMIL3 CARTPT CASP10 CATSPERT CAVIN2 CBFA2T3 CBLN3 CBX8 CCBE1 CCDC12 CCDC14 CCDC149 CCDC159 CCDC183 CCDC60 CCDC78 CCDC85B CCDC9B CCL1 CCL22 CCL26 CCL8 CCNP CCR1 CD177 CD1D CD244 CD248 CD274 CD28 CD300A CD300LB CD300LF CD300LG CD302 CD33 CD58 CD68 CD79A CD79B CD84 CD8B CDA CDC42EP4 CDC42EP5 CDCP1 CDCP2 CDH10 CDH5 CDK2 CDNF CDT1 CEACAM3 CEACAM8 CEBPE CEL CEP164 CERS1 CFAP276 CFAP77 CFAP91 CFD CFI CGN CHAT CHDH CHI3L1 CHMP4C CHRNA5 CHRNB1 CHST9 CIDEB CIITA CIMAP1B CIMIP4 CIMIP5 CKM CKMT2 CLCA2 CLCF1 CLDN11 CLDND2 CLEC4E CLEC4G CLEC5A CLEC7A CLN6 CLNK CLP1 CLSTN1 CLXN CMTM3 CMTM8 CNN1 CNRIP1 CNTLN CNTN2 COL11A1 COL16A1 COL1A1 COL20A1 COL24A1 COLGALT2 COPZ1 CORT COTL1 COX7A1 CPB2 CPED1 CPNE2 CPNE6 CPOX CR1 CREB3 CRHBP CRIM1 CRIP1 CRYBB1 CRYZL1 CSF2RB CSF3R CSGALNACT1 CSMD3 CST7 CSTA CTPS1 CTSA CTSD CTSG CTSZ CTXN2 CX3CR1 CXCL10 CXCL6 CXCL8 CXCR2 CXXC5 CYP4B1 CYP4F3 DBF4B DCAF6 DCHS2 DCSTAMP DCUN1D2 DDX20 DEAF1 DEFB1 DEFB125 DENND1A DENND2A DENND4C DENND5A DEPDC5 DHCR24 DIABLO DIRAS1 DIRAS2 DKK2 DKK4 DLC1 DLX4 DMBT1 DMTN DNAH12 DNAH3 DNAI3 DNAJB4 DNAJC19 DNAL1 DNASE1L3 DOK3 DPAGT1 DPP10 DPP4 DPPA4 DRC1 DRC7 DRC8 DRG1 DSTYK DTNB DUOX2 DYM DYRK2 E2F8 EBF3 EBI3 EBLN2 EBNA1BP2 EEF1G EFCAB5 EHD1 EIF2D EIF2S1 ELANE ELAVL3 ELOVL6 ELP5 EMG1 EML1 ENG ENTHD1 ENTREP3 EPCIP EPGN EPHA2 EPHA3 EPHX3 ERAP1 ERAP2 ERI1 ERLN ERN2 ETFBKMT ETV3L EVA1B EVC EVC2 EVPL EVPLL EXT1 F12 F13A1 F2RL2 F2RL3 FA2H FAAP100 FADS3 FADS6 FAM120AOS FAM124B FAM13A FAM149A FAM161B FAM167B FAM168A FAM20C FAM216B FAM222A FANCI FBLIM1 FCAMR FCER1G FCER2 FCGR1A FCGR2A FCGR3A FCMR FCRL1 FCRL6 FCRLB FERMT3 FES FEV FFAR3 FGF11 FGF23 FGFR4 FGR FIBCD1 FIBIN FKBP11 FLYWCH2 FMOD FNDC4 FNDC7 FOXD1 FOXD2 FOXG1 FRMD3 FSCN3 FTSJ3 FUBP1 FUT7 FUT9 FXN FXYD2 G6PC3 GAB2 GABBR2 GABPA GABRA5 GAL3ST3 GALNT5 GALNTL6 GAP43 GAPDH GAPT GARIN2 GAS1 GATA2 GATA4 GBGT1 GCKR GDF11 GDF3 GFI1 GHRL GIMAP8 GINS4 GIPC2 GJA4 GLDN GLIPR1L1 GLRX GLT1D1 GLYCTK GNA11 GNA14 GNMT GNPDA1 GOLGA1 GOLT1A GON4L GOT2 GP5 GP9 GPD2 GPHB5 GPN1 GPR132 GPR151 GPR153 GPR20 GPR21 GPR31 GPR6 GPR62 GPR68 GPR84 GPRC5B GPRIN2 GPSM1 GPX1 GPX2 GPX3 GRAMD2B GRB14 GRB7 GREB1 GRIK1 GRIK5 GRIN1 GRIN2C GRM2 GSDMC GSTA3 GXYLT2 GZMA H1-3 H2BC12L HAGHL HAS1 HAS2 HBA2 HCAR3 HCK HCN4 HECW1 HELZ2 HES2 HEYL HGF HINT1 HIPK3 HK3 HLA-DMB HLA-DRA HMGA2 HMGB2 HMGN2 HMX2 HNRNPL HOPX HORMAD2 HOXA3 HOXA9 HOXC12 HOXC13 HOXC5 HOXD12 HP HPGDS HPN HPR HRH4 HSD3B2 HSD3B7 HSF4 HSPA8 HTR3A HTR3D HTRA4 HYAL2 HYCC2 IDNK IER5 IFI30 IFI35 IFI44 IFI44L IFITM1 IFITM10 IFNGR2 IFNLR1 IFRD1 IFTAP IGFBP2 IGFBP4 IGFBP5 IGFBP6 IGFL4 IGLL1 IL10 IL12B IL17RB IL17RC IL18 IL18R1 IL19 IL1A IL1B IL1R1 IL1R2 IL24 IL2RA IL33R ILDR1 ING4 INMT INO80E INPP1 INSIG1 INSYN2B INTS1 INTS9 IPCEF1 IPO9 IQSEC1 IRAK3 IRF5 IRX4 IRX6 ITGA2B ITGA5 ITGAE ITGAM ITGAX ITIH5 ITPR3 ITPRIPL2 JAG2 JAML JMJD8 JPH2 JRK KANSL1L KAT6A KCNA5 KCNE1 KCNE3 KCNH7 KCNIP2 KCNJ10 KCNK15 KCNK17 KCNK4 KCNK6 KCNMB3 KCNS1 KCTD4 KDM2B KDM6B KIAA1549L KIAA1614 KIAA1671 KIF1A KIF26A KLF16 KLHL3 KLHL40 KLK10 KMO KRT17 KRT36 KRT6A KRT72 KRTAP10-1 KRTAP10-11 KSR2 LAPTM4B LARP4B LARP7 LASP1NB LAYN LBR LCN12 LCN2 LCP1 LDB1 LDLRAD3 LDLRAP1 LEFTY1 LEKR1 LEP LFNG LGALS1 LGALS12 LGALS3BP LGALS9B LGALSL LHFPL3 LHX2 LHX6 LIF LILRB2 LIMK1 LIN28B LIPN LKAAEAR1 LMO2 LMO3 LMO4 LMOD1 LOXL3 LPAR2 LPAR5 LPIN3 LPXN LRG1 LRP5 LRPAP1 LRRC17 LRRC23 LRRC63 LRRIQ1 LRRIQ3 LRTM2 LSM12 LSM6 LST1 LTBP3 LTC4S LTK LURAP1 LURAP1L LY6K LYPD3 LZTS1 M1AP MAB21L3 MACC1 MACROH2A1 MAGOHB MAMDC2 MAP3K6 MAP4K4 MAPK4 MAPKAP1 MARCHF11 MARCO MARVELD1 MARVELD2 MAT2B MBD5 MBLAC1 MBNL2 MCEMP1 MCM9 MDGA1 MED13L METTL24 METTL6 MFAP4 MFSD1 MGST1 MIA2 MINK1 MIPOL1 MKNK1 MMP10 MMP14 MMP19 MMP9 MMS19 MOB3C MOGAT3 MOSMO MPG MPL MPO MPV17 MPZL1 MROH6 MRPL13 MRPL22 MRPS22 MRPS26 MS4A3 MS4A4A MS4A6A MSANTD3 MSI2 MSRB3 MT1G MT1H MTBP MTMR7 MTNR1B MTX1 MUC1 MUC2 MVB12B MX1 MXRA7 MXRA8 MYBL1 MYEOV MYH11 MYL5 MYO18A MYO1C MZF1 N4BP2L2 NAALADL2 NACC2 NADK NAGK NANOG NARF NCF2 NCF4 NCR3 NDRG1 NDST1 NDUFA5 NDUFB3 NECAB1 NECAB3 NECTIN4 NEIL1 NEK3 NEK6 NEU3 NFAM1 NFATC4 NFE2 NFIC NHSL1 NHSL3 NKAIN1 NKAPL NKG7 NKX2-1 NLRC4 NLRP12 NLRP3 NMD3 NME5 NOXA1 NPDC1 NPFF NPTX2 NR1I2 NR2F6 NRBP2 NSRP1 NTF4 NTHL1 NTMT1 NTN1 NTN3 NUDT13 NUDT17 NUDT4B NXF1 NYNRIN OCSTAMP OLFML2A OLR1 OR10A4 OR10T2 OR1E2 OR2B11 OR2B6 OR2M5 OR4C3 OR4D9 OR51Q1 OR52K2 OR6C3 OR7G3 OR8G5 OSGEP OST4 OTOG OTUD7A OXER1 P2RX1 P2RY13 P2RY6 PABPC4L PACC1 PACS1 PADI2 PADI4 PALM2AKAP2 PAPLN PARD6A PARP10 PARVG PATE3 PCDHA4 PCDHB1 PCDHB13 PDCD1LG2 PDE3B PDE4C PDHX PDP2 PEAK3 PEAR1 PECR PEX5 PGAP4 PGF PGLYRP1 PGLYRP4 PGM3 PGPEP1L PHF2 PHF21A PHF24 PHGR1 PI16 PICALM PIGF PIK3C3 PIK3R5 PIP4P2 PITX2 PKNOX2 PLA1A PLAUR PLCL2 PLCXD3 PLEK PLEKHN1 PLIN4 PLTP PLVAP PLXNB1 PLXNB2 PNPLA1 PNPLA2 PODN POLR2K POLR3A POMC PPARG PPFIA2 PPFIBP2 PPP1R26 PPP2R2C PPT1 PRAM1 PRAP1 PRF1 PRG2 PRLHR PRLR PRMT2IP PROC PROSER3 PRR27 PRR29 PRRT4 PRSS33 PRTN3 PSD PSEN2 PSMA1 PSMA8 PSMC1 PTGDR2 PTGER1 PTH2 PTHLH PTK6 PTMS PTPA PTPN18 PTPN6 PTPN7 PTPRB PTPRCAP PTPRE PTPRJ PTRH1 PURA PUS10 PYCARD PYDC1 PYROXD2 QDPR QRFP RAB11FIP3 RAB11FIP4 RAB13 RAB34 RAB37 RABGAP1 RAI1 RALGDS RAMP2 RASAL3 RASGRP3 RASSF2 RAX RBFOX1 RBL2 RBM45 RBM47 RCBTB2 REEP1 REM2 REN RETN RGS8 RHBDF1 RIC3 RIMKLB RIN1 RING1 RINT1 RIOK2 RNASE3 RNASE7 RNASEH2A RNF11 RNF152 RNF39 RNF4 RNF43 ROBO2 ROBO4 ROM1 ROR2 RORC RPAP3 RPL15 RPL22 RPL23A RPL35A RRS1 RSPH6A RTN2 RTN3 RTN4 RTP3 RUNDC3A RUSC1 RXFP4 S100A12 S100A7A S100A8 S100A9 S100B S1PR3 SACK1E SACK1F SALL2 SAMD4B SAPCD1 SARS2 SCAMP4 SCARA3 SCARF1 SCG3 SCGN SCIMP SCN2A SCN4B SCOC SCRN1 SCUBE1 SEC61A1 SEL1L3 SEMA4A SEMA6B SENP2 SENP6 SEPTIN9 SERPINA1 SERPINB13 SERPINB3 SERPINF1 SERPING1 SERTAD4 SESTD1 SF3A3 SF3B2 SFTPA1 SFTPD SGK3 SGTB SH2B2 SH2D3A SH2D3C SH3BGRL3 SH3BP1 SH3RF1 SHISA5 SHOC1 SIGLEC10 SIGLEC15 SIGLEC9 SIRPB2 SKOR2 SLAMF7 SLAMF8 SLC10A1 SLC11A1 SLC12A1 SLC12A7 SLC17A9 SLC1A3 SLC25A12 SLC26A8 SLC27A3 SLC2A11 SLC30A2 SLC35C1 SLC35D2 SLC35E4 SLC38A11 SLC39A11 SLC39A5 SLC43A3 SLC48A1 SLC49A3 SLC4A8 SLC52A2 SLC5A2 SLC67A1 SLC6A12 SLC6A13 SLC7A10 SLC7A11 SLC7A14 SLC7A5 SLC9A2 SLC9A9 SLC9C2 SLFN13 SLPI SMC5 SMIM11 SMIM3 SMIM30 SMIM5 SMPD4 SNAI1 SNCG SNRNP35 SNX33 SOX14 SP8 SPATA12 SPATC1 SPEF1 SPI1 SPMIP10 SPP1 SPSB1 SPTBN1 SPTBN2 SPTSSB SSBP2 SSBP4 SSH3 ST6GALNAC2 STAB1 STAP1 STARD13 STEAP4 STK24 STK25 STK38L STT3A STX1B SULF2 SULT1C4 SUMF2 SUOX SUSD1 SYCP1 SYDE1 SYNGR2 SYNPO SYT11 SYT7 SYTL3 TADA2B TAFA1 TAGLN3 TARM1 TAS2R13 TBC1D1 TBXA2R TBXAS1 TCF7L2 TCIRG1 TCN1 TDRD7 TEAD2 TEF TEKTL1 TERT TESMIN TEX22 TFDP1 TGFBR1 TGIF2 TGM5 THAP6 THUMPD2 TIGD2 TINAGL1 TJP1 TLR4 TLX2 TM4SF1 TM4SF4 TM6SF2 TMC5 TMEM100 TMEM121B TMEM168 TMEM171 TMEM183A TMEM202 TMEM26 TMEM273 TMEM38B TMEM39A TMEM64 TMEM91 TMIE TNF TNFAIP6 TNFSF13 TNFSF14 TNFSF4 TNS1 TOPORS TP53I11 TP53I3 TP53RK TP53TG5 TP63 TPM3 TPPP2 TRAF3IP3 TRAPPC2L TRAPPC3 TRAPPC5 TREM1 TREM2 TRIM13 TRIM3 TRIM39-RPP21 TRIM40 TRIO TRPM2 TRPM6 TRPV4 TSGA13 TSPAN13 TSPAN14 TSPAN19 TSPAN32 TST TTC39B TTC39C TTC9 TTI2 TTLL11 TTLL9 TUB TUBB TUBB2B TUBB4B TULP4 TYROBP UAP1L1 UBAP1 UBAP2 UBE2E2 UBTF UCN2 UGCG UNC119 UNC13D UNC93B1 UPK3A UPP1 USF3 USH2A USP19 USP24 USP32 USP39 USP45 USP50 USP54 VASN VAV1 VCAM1 VCF1 VDAC2 VDR VGF VIT VKORC1 VNN1 VOPP1 VSTM1 VSTM4 VWA1 VWA5A VWA5B1 VWA7 WDFY4 WDR86 WFDC1 WFDC10A WFDC5 WNT1 WNT2 WNT3A WNT4 WSB2 WWTR1 XRCC3 XYLT1 YPEL4 ZAP70 ZBTB38 ZBTB43 ZBTB47 ZBTB7C ZDHHC2 ZFP91 ZFPM1 ZG16B ZGRF1 ZIC2 ZKSCAN2 ZKSCAN4 ZMYM6 ZNF208 ZNF22 ZNF221 ZNF225 ZNF274 ZNF284 ZNF285 ZNF329 ZNF350 ZNF366 ZNF418 ZNF454 ZNF474 ZNF484 ZNF485 ZNF491 ZNF496 ZNF518A ZNF519 ZNF560 ZNF573 ZNF578 ZNF580 ZNF581 ZNF587B ZNF683 ZNF692 ZNF732 ZNF850 ZNF865 ZNF98 ZNG1B ZPR1 ZSCAN18 ZSWIM2
Column: Supplementary_material-Suppl.1-s1.xlsx-DMPs_HyperM_p_0_05_S4-Supplementary_Table_S4_Differentially_Hyper_methylated_Promoters

Genes (1369): AAAS AATF ABCB11 ABHD12B ABHD16B ACADVL ACKR5 ACOXL ACP3 ACRBP ACSL3 ACTG1 ADAM12 ADAM19 ADAM28 ADAM8 ADAMTS10 ADAMTS4 ADAMTS8 ADAMTSL1 ADCY4 ADGRA3 ADGRE1 ADGRE2 ADGRG3 ADIRF ADM5 ADPRH ADRA2B AGPAT2 AGTRAP AGXT AHNAK AIF1 AKAP19 AKNA AKR7A3 ALDH16A1 ALOX12 ALOX15B ALOX5AP ALPL AMBP AMDHD2 AMT ANGPTL2 ANK2 ANKK1 ANKRD13D ANKRD2 ANKRD22 ANKRD30BL ANKRD66 ANO10 ANTXRL AOAH AOC2 AP1G2 AP2A1 APEX1 APOBEC4 APOE APOL3 AQP10 AQP9 ARAP3 ARC ARG1 ARHGEF39 ARID5B ARL5C ARL9 ARMC10 ARRDC5 ARTN ASB2 ASGR2 ASRGL1 ASXL1 ATAD3B ATAD3C ATG16L2 ATG4C ATOH8 ATOSB ATP2B2 ATP2C1 ATP5MGL ATP6V1D ATP8B1 ATXN10 AVEN B3GALNT1 B3GNT3 B3GNT6 BAHD1 BARHL1 BATF2 BAZ1A BAZ2B BBC3 BCAM BCAN BCAT1 BCKDK BCL2L15 BCL2L2-PABPN1 BDH2 BEAN1 BEND7 BFSP1 BHMT2 BIRC3 BMAL2 BMP10 BPIFA1 BRINP1 BSDC1 BSPRY BST1 BTBD16 BTBD8 BTC BTG3 BTNL9 C10orf105 C10orf95 C11orf42 C11orf86 C14orf39 C14orf93 C15orf62 C19orf73 C1QL4 C1QTNF3 C1QTNF4 C1QTNF7 C1orf162 C1orf167 C20orf203 C20orf96 C22orf15 C2orf72 C3AR1 C4BPA C6orf132 CA14 CACNA2D2 CACNA2D4 CACNG5 CACNG8 CALML4 CAMK1 CAMK2N2 CAMKV CAMP CAP2 CAPSL CARD6 CARD9 CARHSP1 CARMIL3 CARTPT CASP10 CATSPERQ CATSPERT CAVIN2 CBFA2T3 CBLN3 CBX8 CCBE1 CCDC12 CCDC14 CCDC149 CCDC159 CCDC183 CCDC60 CCDC78 CCDC85B CCDC9B CCL1 CCL22 CCL26 CCL8 CCNP CCR1 CD177 CD1D CD244 CD248 CD274 CD28 CD300A CD300LB CD300LF CD300LG CD302 CD33 CD58 CD68 CD79A CD79B CD84 CD8B CDA CDC42EP4 CDC42EP5 CDCP1 CDCP2 CDH10 CDH5 CDK2 CDNF CDT1 CEACAM3 CEACAM8 CEBPE CEL CEP164 CERS1 CFAP276 CFAP77 CFAP91 CFD CFI CGN CHAT CHDH CHI3L1 CHMP4C CHRNA5 CHRNB1 CHST9 CIDEB CIITA CIMAP1B CIMIP4 CIMIP5 CKM CKMT2 CLCA2 CLCF1 CLDN11 CLDND2 CLEC4E CLEC4G CLEC5A CLEC7A CLN6 CLNK CLP1 CLSTN1 CLXN CMTM3 CMTM8 CNN1 CNRIP1 CNTLN CNTN2 COL11A1 COL16A1 COL1A1 COL20A1 COL24A1 COLGALT2 COPZ1 CORT COTL1 COX7A1 CPB2 CPED1 CPNE2 CPNE6 CPOX CR1 CREB3 CRHBP CRIM1 CRIP1 CRYBB1 CRYZL1 CSF2RB CSF3R CSGALNACT1 CSMD3 CST7 CSTA CTPS1 CTSA CTSD CTSG CTSZ CTXN2 CX3CR1 CXCL10 CXCL6 CXCL8 CXCR2 CXXC5 CYP4B1 CYP4F3 DACH1 DBF4B DCAF6 DCHS2 DCSTAMP DCUN1D2 DDX20 DEAF1 DEFB1 DEFB125 DENND1A DENND2A DENND4C DENND5A DEPDC5 DHCR24 DIABLO DIRAS1 DIRAS2 DKK2 DKK4 DLC1 DLX4 DMBT1 DMTN DNAH12 DNAH3 DNAI3 DNAJB4 DNAJC19 DNAL1 DNASE1L3 DOK3 DPAGT1 DPP10 DPP4 DPPA4 DRC1 DRC7 DRC8 DRG1 DSTYK DTNB DUOX2 DYM DYRK2 E2F8 EBF3 EBI3 EBLN2 EBNA1BP2 EEF1G EFCAB5 EHD1 EIF2D EIF2S1 ELANE ELAVL3 ELOVL6 ELP5 EMG1 EML1 ENG ENTHD1 ENTREP3 EPCIP EPGN EPHA2 EPHA3 EPHX3 ERAP1 ERAP2 ERI1 ERLN ERN2 ETFBKMT ETV3L EVA1B EVC EVC2 EVPL EVPLL EXT1 F12 F13A1 F2RL2 F2RL3 FA2H FAAP100 FADS3 FADS6 FAM120AOS FAM124B FAM13A FAM149A FAM161B FAM167B FAM168A FAM20C FAM216B FAM222A FANCI FBLIM1 FCAMR FCER1G FCER2 FCGR1A FCGR2A FCGR3A FCMR FCRL1 FCRL6 FCRLB FERMT3 FES FEV FFAR3 FGF11 FGF23 FGFR4 FGR FIBCD1 FIBIN FKBP11 FLYWCH2 FMOD FNDC4 FNDC7 FOXD1 FOXD2 FOXG1 FRMD3 FSCN3 FTSJ3 FUBP1 FUT7 FUT9 FXN FXYD2 G6PC3 GAB2 GABBR2 GABPA GABRA5 GAL3ST3 GALNT5 GALNTL6 GAP43 GAPDH GAPT GARIN2 GAS1 GATA2 GATA4 GBGT1 GCKR GDF11 GDF3 GFI1 GHRL GIMAP8 GINS4 GIPC2 GJA4 GJA5 GLDN GLIPR1L1 GLRX GLT1D1 GLYCTK GNA11 GNA14 GNMT GNPDA1 GOLGA1 GOLT1A GON4L GOT2 GP5 GP9 GPD2 GPHB5 GPN1 GPR132 GPR151 GPR153 GPR20 GPR21 GPR31 GPR6 GPR62 GPR68 GPR84 GPRC5B GPRIN2 GPSM1 GPX1 GPX2 GPX3 GRAMD1B GRAMD2B GRB14 GRB7 GREB1 GRIK1 GRIK5 GRIN1 GRIN2C GRM2 GSDMC GSTA3 GXYLT2 GZMA H1-3 H2AC14 H2BC12L H2BC14 HAGHL HAS1 HAS2 HBA2 HCAR3 HCK HCN4 HECW1 HELZ2 HES2 HEYL HGF HINT1 HIPK3 HK3 HLA-DMB HLA-DRA HMGA2 HMGB2 HMGN2 HMX2 HNRNPL HOMEZ HOPX HORMAD2 HOXA3 HOXA9 HOXC12 HOXC13 HOXC5 HOXD12 HP HPGDS HPN HPR HRH4 HSD3B2 HSD3B7 HSF4 HSPA8 HTR3A HTR3D HTRA4 HYAL2 HYCC2 IDNK IER5 IFI30 IFI35 IFI44 IFI44L IFITM1 IFITM10 IFNGR2 IFNLR1 IFRD1 IFTAP IGFBP2 IGFBP4 IGFBP5 IGFBP6 IGFL4 IGLL1 IL10 IL12B IL17RB IL17RC IL18 IL18R1 IL19 IL1A IL1B IL1R1 IL1R2 IL24 IL2RA IL33R ILDR1 ING4 INMT INO80E INPP1 INSIG1 INSYN2B INTS1 INTS9 IPCEF1 IPO9 IQSEC1 IRAK3 IRF5 IRX4 IRX6 ITGA2B ITGA5 ITGAE ITGAM ITGAX ITIH5 ITPR3 ITPRIPL2 JAG2 JAML JMJD8 JPH2 JRK KANSL1L KAT6A KCNA5 KCNE1 KCNE3 KCNH7 KCNIP2 KCNJ10 KCNK15 KCNK17 KCNK4 KCNK6 KCNMB3 KCNS1 KCTD4 KDM2B KDM6B KIAA1549L KIAA1614 KIAA1671 KIF1A KIF26A KLF16 KLHL3 KLHL40 KLK10 KMO KRT17 KRT36 KRT6A KRT72 KRTAP10-1 KRTAP10-11 KSR2 LAPTM4B LARP4B LARP7 LASP1NB LAYN LBR LCN12 LCN2 LCP1 LDB1 LDLRAD3 LDLRAP1 LEFTY1 LEKR1 LEP LFNG LGALS1 LGALS12 LGALS3BP LGALS9B LGALSL LHFPL3 LHX2 LHX6 LIF LILRB2 LIMK1 LIN28B LIPN LKAAEAR1 LMO2 LMO3 LMO4 LMOD1 LOXL3 LPAR2 LPAR5 LPIN3 LPXN LRG1 LRP5 LRPAP1 LRRC17 LRRC23 LRRC63 LRRIQ1 LRRIQ3 LRTM2 LSM12 LSM6 LST1 LTBP3 LTC4S LTK LURAP1 LURAP1L LY6K LYPD3 LYPD8 LZTS1 M1AP MAB21L3 MACC1 MACROH2A1 MAGOHB MAMDC2 MAP1LC3B2 MAP3K6 MAP4K4 MAPK4 MAPKAP1 MARCO MARVELD1 MARVELD2 MAT2B MBD5 MBLAC1 MBNL2 MCEMP1 MCM9 MDGA1 MED13L METTL24 METTL6 MFAP4 MFSD1 MGST1 MIA2 MINK1 MIPOL1 MKNK1 MMP10 MMP14 MMP19 MMP9 MMS19 MOB3C MOGAT3 MOSMO MPG MPL MPO MPV17 MPZL1 MROH6 MRPL13 MRPL22 MRPS22 MRPS26 MS4A3 MS4A4A MS4A6A MSANTD3 MSI2 MSRB3 MT1G MT1H MTBP MTMR7 MTNR1B MTX1 MUC1 MUC2 MVB12B MX1 MXRA7 MXRA8 MYBL1 MYEOV MYH11 MYL5 MYO18A MYO1C MZF1 N4BP2L2 NAALADL2 NACC2 NADK NAGK NANOG NARF NCF2 NCF4 NCR3 NDRG1 NDST1 NDUFA5 NDUFB3 NECAB1 NECAB3 NECTIN4 NEIL1 NEK3 NEK6 NEU3 NFAM1 NFATC4 NFE2 NFIC NHSL1 NHSL3 NKAIN1 NKAPL NKG7 NKX2-1 NLRC4 NLRP12 NLRP3 NMD3 NME5 NOXA1 NPDC1 NPFF NPTX2 NR1I2 NR2F6 NRBP2 NSRP1 NTF4 NTHL1 NTMT1 NTN1 NTN3 NUDT13 NUDT17 NUDT4B NXF1 NYNRIN OCSTAMP OLFML2A OLR1 OR10A4 OR10T2 OR1E2 OR2B11 OR2B6 OR2M5 OR4C3 OR4D9 OR51Q1 OR52K2 OR6C3 OR7G3 OR8G5 OSGEP OST4 OTOG OTUD7A OXER1 P2RX1 P2RY13 P2RY6 PABPC4L PACC1 PACS1 PADI2 PADI4 PAK6 PALM2AKAP2 PAPLN PARD6A PARP10 PARVG PATE3 PCDHA4 PCDHB1 PCDHB13 PDCD1LG2 PDE3B PDE4C PDHX PDP2 PEAK3 PEAR1 PECR PEX5 PGAP4 PGF PGLYRP1 PGLYRP4 PGM3 PGPEP1L PHF2 PHF21A PHGR1 PI16 PICALM PIGF PIK3C3 PIK3R5 PIP4K2B PIP4P2 PITX2 PKNOX2 PLA1A PLAUR PLCL2 PLCXD3 PLEK PLEKHN1 PLIN4 PLTP PLVAP PLXNB1 PLXNB2 PNPLA1 PNPLA2 PODN POLR2K POLR3A POMC PPARG PPFIA2 PPFIBP2 PPP1R26 PPP2R2C PPP4R3B PPT1 PRAM1 PRAP1 PRF1 PRG2 PRLHR PRLR PRMT2IP PROC PROSER3 PRR27 PRR29 PRRT4 PRSS33 PRSS50 PRTN3 PSD PSEN2 PSMA1 PSMA8 PSMC1 PTGDR2 PTGER1 PTH2 PTHLH PTK6 PTMS PTPA PTPN18 PTPN6 PTPN7 PTPRB PTPRCAP PTPRE PTPRJ PTRH1 PURA PUS10 PYCARD PYDC1 PYROXD2 QDPR QRFP RAB11FIP3 RAB11FIP4 RAB13 RAB34 RAB37 RABGAP1 RAI1 RALGDS RAMP2 RASAL3 RASGRP3 RASSF2 RAX RBFOX1 RBL2 RBM45 RBM47 RCBTB2 REEP1 REM2 REN RETN RGS8 RHBDF1 RIC3 RIMKLB RIN1 RING1 RINT1 RIOK2 RNASE3 RNASE7 RNASEH2A RNF11 RNF152 RNF39 RNF4 RNF43 ROBO2 ROBO4 ROM1 ROR2 RORC RPAP3 RPL15 RPL22 RPL23A RPL35A RRS1 RSPH6A RTN2 RTN3 RTN4 RTP3 RUNDC3A RUSC1 RXFP4 S100A12 S100A7A S100A8 S100A9 S100B S1PR3 SACK1E SACK1F SALL2 SAMD4B SAPCD1 SARS2 SCAMP4 SCARA3 SCARF1 SCG3 SCGN SCIMP SCN2A SCN4B SCO2 SCOC SCRN1 SCUBE1 SEC61A1 SEL1L3 SEMA4A SEMA6B SENP2 SENP6 SERPINA1 SERPINB13 SERPINB3 SERPINF1 SERPING1 SERTAD4 SESTD1 SF3A3 SF3B2 SFTPA1 SFTPD SGK3 SGTB SH2B2 SH2D3A SH2D3C SH3BGRL3 SH3BP1 SH3RF1 SHISA5 SHOC1 SIGLEC10 SIGLEC15 SIGLEC9 SIRPB2 SKOR2 SLAMF7 SLAMF8 SLC10A1 SLC11A1 SLC12A1 SLC12A7 SLC17A9 SLC1A3 SLC25A12 SLC26A8 SLC27A3 SLC2A11 SLC30A2 SLC35C1 SLC35D2 SLC35E4 SLC38A11 SLC39A11 SLC39A5 SLC43A3 SLC48A1 SLC49A3 SLC4A8 SLC52A2 SLC5A2 SLC67A1 SLC6A12 SLC6A13 SLC7A10 SLC7A11 SLC7A14 SLC7A5 SLC9A2 SLC9A9 SLC9C2 SLFN13 SLPI SMC5 SMIM11 SMIM3 SMIM30 SMIM5 SMPD4 SNAI1 SNCG SNRNP35 SNX33 SOX14 SP8 SPATA12 SPATC1 SPEF1 SPI1 SPMIP10 SPP1 SPSB1 SPTBN1 SPTBN2 SPTSSB SRCIN1 SSBP2 SSBP4 SSH3 ST6GALNAC2 STAB1 STAP1 STARD13 STEAP4 STK24 STK25 STK38L STT3A STX1B SULF2 SULT1C4 SUMF2 SUOX SUSD1 SYCP1 SYDE1 SYNGR2 SYNPO SYT11 SYT7 SYTL3 TADA2B TAFA1 TAGLN3 TARM1 TAS2R13 TBC1D1 TBXA2R TBXAS1 TCF7L2 TCIRG1 TCN1 TDRD7 TEAD2 TEF TEKTL1 TERT TESMIN TEX22 TFDP1 TGFBR1 TGIF2 TGM5 THAP6 THUMPD2 TIGD2 TINAGL1 TJP1 TLR4 TLX2 TM4SF1 TM4SF4 TM6SF2 TMC5 TMEM100 TMEM121B TMEM168 TMEM171 TMEM183A TMEM202 TMEM26 TMEM273 TMEM38B TMEM39A TMEM64 TMEM91 TMIE TNF TNFAIP6 TNFSF13 TNFSF14 TNFSF4 TNS1 TOPORS TP53I11 TP53I3 TP53RK TP53TG5 TP63 TPM3 TPPP2 TRAF3IP3 TRAPPC2L TRAPPC3 TRAPPC5 TREM1 TREM2 TRIM13 TRIM3 TRIM39-RPP21 TRIM40 TRIO TRPM2 TRPM6 TRPV4 TSGA13 TSPAN13 TSPAN14 TSPAN19 TSPAN32 TST TTC39B TTC39C TTC9 TTI2 TTLL11 TTLL9 TUB TUBB TUBB2B TUBB4B TULP4 TYROBP UAP1L1 UBAP1 UBAP2 UBE2E2 UBTF UCN2 UGCG UNC119 UNC13D UNC93B1 UPK3A UPP1 USF3 USH2A USP19 USP24 USP32 USP39 USP45 USP50 USP54 VASN VAV1 VCAM1 VCF1 VDAC2 VDR VGF VIT VKORC1 VNN1 VOPP1 VSTM1 VSTM4 VWA1 VWA5A VWA5B1 VWA7 WDFY4 WDR86 WFDC1 WFDC10A WFDC5 WNT1 WNT2 WNT3A WNT4 WSB2 WWTR1 XRCC3 XYLT1 YPEL4 ZAP70 ZBTB38 ZBTB43 ZBTB47 ZBTB7C ZDHHC2 ZFP91 ZFPM1 ZG16B ZGRF1 ZIC2 ZKSCAN2 ZKSCAN4 ZMYM6 ZNF208 ZNF22 ZNF221 ZNF225 ZNF274 ZNF284 ZNF285 ZNF329 ZNF350 ZNF366 ZNF418 ZNF454 ZNF474 ZNF484 ZNF485 ZNF491 ZNF496 ZNF518A ZNF519 ZNF560 ZNF573 ZNF578 ZNF580 ZNF581 ZNF587B ZNF683 ZNF692 ZNF732 ZNF850 ZNF865 ZNF98 ZNG1B ZPR1 ZSCAN18 ZSWIM2
Column: Supplementary_material-Suppl.1-s1.xlsx-DMPs_HyperM_p_0_05_S4-Unnamed_4

Genes (557): A2M A4GNT ABCA12 ABCA6 ABCB9 ABCC2 ABI3 ABLIM1 ACD ACOX2 ACSS2 ACTL7A ACTL8 ACTRT2 ADAMDEC1 ADAMTS7 ADAMTSL2 ADAP1 ADGRF4 ADGRF5 ADORA1 ADPRS AGR3 AGXT2 AHRR AK1 AKR1C4 ALPG ALPI ALPK3 AMBN ANGPT4 APOBEC2 APOC4 AQP7 ARHGEF38 ARMC12 ARSG ASB10 ASB8 ASGR1 ASPRV1 ATP11B ATP9A BAAT BCHE BCKDHA BGLAP BHLHA15 BIRC7 BSPH1 BTBD17 BTN1A1 C1QTNF2 C1orf35 C20orf144 C20orf204 C2orf66 C2orf80 C6 C8orf33 CABP4 CALML3 CALML6 CAMSAP2 CAPN2 CAV2 CBLIF CBY3 CCDC116 CCDC154 CCDC158 CCDC190 CCL17 CCL2 CCL20 CCNH CD151 CD19 CD300C CD3D CD3G CD4 CD7 CDC42EP1 CDH16 CDK3 CDKN1A CEACAM19 CEACAM4 CELA1 CELF2 CES3 CETN1 CFAP157 CFAP90 CHRD CHRM4 CHRNA10 CIBAR2 CIDEC CIMAP1A CIMAP1C CIMAP2 CIMIP2A CIZ1 CLCNKB CLDN19 CLDN25 CLDN9 CLEC17A CLEC18C CLEC4A CLEC4F CLEC4M CLIP4 CMIP CNBD1 CNGB1 CNMD CNTNAP4 COL6A3 COPS5 CP CPLX3 CPN2 CPNE8 CPT2 CPXM2 CRACR2B CRIPTO CROT CRYAA CRYAB CRYBA1 CSHL1 CST11 CST5 CSTF3 CTBP1 CTRB2 CTSW CXCR5 CYP11B1 CYP19A1 CYP2C8 CYP7A1 DCST1 DCST2 DEFB113 DEFB129 DEGS2 DEPP1 DES DHRS4L2 DHRS7B DMAC2 DMBX1 DNAJB8 DUSP13B EEF1D EFCAB9 ENPP2 EPOR EPS8L3 ERVFRD-1 ESM1 EVI5 FABP4 FABP6 FAM110D FAM169A FAM3D FASLG FBN3 FBP1 FBXL22 FBXL6 FBXW10B FBXW4 FCN3 FDFT1 FER1L5 FGA FGD2 FGFBP1 FKBP1C FLRT1 FMC1 FOXN1 FOXS1 FREM1 FSD1 FUT2 FXYD4 GALC GALNS GALNT14 GALNT16 GARIN3 GBP1 GBP2 GBP5 GDI2 GDPD3 GFAP GGT1 GGT6 GH1 GIMAP5 GJA9 GJC2 GLYATL3 GNAT3 GNB3 GNGT2 GPR15 GPR15LG GPR25 GPR35 GPR45 GRAMD4 GRIA2 GUCA2A GZMB GZMK HCAR1 HCRT HEXB HGFAC HIPK4 HJV HLA-DOB HOXB2 HRC HRH2 HSPB7 HTRA3 IBSP IFNA7 IFNL4 IL2 IL27RA IL32 IMP3 IMPG2 INS INS-IGF2 IQCK IQCN IQGAP3 IRGM ISLR ITGB6 JDP2 KCNH5 KCNIP1 KCNJ1 KCNJ14 KCNK16 KCNK18 KCNQ2 KIAA1549 KLHL29 KLK14 KLRD1 KLRK1 KNCN KRT23 KRT39 KRT6B KRT6C KRT73 KRT79 KRT86 KRTAP1-1 KRTAP10-4 KRTAP10-9 KRTAP21-3 KRTAP4-8 KRTAP5-8 LACRT LAMB2 LBP LCNL1 LDB3 LENEP LGALS7B LHB LILRB5 LIM2 LRRC30 LRRC66 LRRN3 LTA LTB LY6G5B LY6G6C LY6G6D LY9 LYG2 LYPD2 LYZL4 MAG MAN2A2 MAP4K2 MAP6 MARCHF9 MASP2 MATN1 MATN4 MBOAT4 ME1 MEGF11 MFAP3L MGAT3 MIER3 MLANA MLF2 MMEL1 MOGAT2 MPEG1 MRGPRF MRPL38 MSLN MTPAP MTSS2 MUC17 MYBPHL MYCBP MYH13 MYH6 MYO15A MYO7B MYOG MYOT MYOZ3 NACA2 NAPSA NCR2 NFKBIL1 NINJ2 NKPD1 NLRP6 NNMT NOTCH4 NPC1L1 NR5A2 NUTM2F NXPE2 OAT ODF2 OMG OPLAH OPN5 OR10H4 OR10P1 OR14A16 OR1D2 OR2A12 OR2L2 OR4D10 OR4D5 OR5B3 OR6C1 OR6C2 OR6C70 OR6C75 OR6C76 OR6F1 OR6K6 OR6P1 OR6Y1 OR8U1 OSBPL5 OVOL3 PABPN1L PADI3 PANX3 PCM1 PCOLCE PDC PDCD1 PDE8A PEX16 PHLDB1 PIGY PKD2L1 PKHD1L1 PLA2G2F PLA2G4D PLA2G5 PLB1 PLCB3 PLD4 PLEKHB1 PLEKHG4 PLSCR2 PMCH POP4 POTEE PPM1A PPP1R1B PPY PRDM11 PREB PRKAG3 PRM1 PRSS37 PSG1 PSMB11 PTDSS2 PTGDR PTGIR PTPRC PVALEF RAB25 RAB42 RACGAP1 RAG2 RAPGEF1 RAPSN RARRES1 RARRES2 RASSF9 RBBP8NL RDH12 RFNG RFPL3 RFTN2 RGS13 RGS21 RHO RLIG1 RNASE13 RNF223 RNF224 RPTN RSPH9 RUNX3 RXFP2 S100A3 S100A4 SACK1G SCAF1 SCG5 SCGB1C1 SCN4A SDCBP2 SEL1L2 SELP SEMA3B SENP8 SEPTIN14 SERPINB5 SFXN5 SGSH SHD SHROOM1 SIGLEC14 SINHCAF SIRPD SIT1 SLC13A4 SLC16A8 SLC22A12 SLC25A34 SLC26A1 SLC27A5 SLC34A3 SLC3A1 SLC40A1 SLC4A9 SLC51A SLC52A3 SLC5A9 SLC6A9 SLCO1B3 SLITRK6 SMARCA4 SMCO2 SMIM22 SNU13 SP6 SPART SPDYE4 SPEM1 SPEM2 SPIC SPINK1 SPMAP2 SRARP SRL STH STMN3 STOM STPG3 SULT1C3 SUSD2 SV2A SYCP3 TAAR1 TAF1L TAS2R10 TAS2R38 TAS2R41 TAS2R46 TAS2R7 TC2N TCAP TCF23 TEX35 TGFB1I1 THEMIS THOC5 THRA TM4SF5 TMEM213 TMEM235 TMEM270 TMEM89 TMPRSS4 TNFRSF13B TNFRSF13C TNFRSF25 TNNT2 TNS4 TOGARAM2 TOR4A TPSG1 TRAPPC3L TREH TREML1 TSPAN1 TSPAN4 TSPAN5 TTC34 TUBA8 TULP1 UBE2QL1 UNC13C VANGL1 VIL1 VN1R2 VPS51 VSIG8 WFIKKN1 WIZ XCR1 ZBED2 ZBTB46 ZDHHC19 ZNF446 ZNF469 ZNF717 ZP1 ZSCAN22
Column: Supplementary_material-Suppl.1-s1.xlsx-DMPs_HypoM_p_0_05_S4-Supplementary_Table_S4_Differentially_Hypo_methylated_Promoters

Genes (571): A2M A4GNT ABCA12 ABCA6 ABCB9 ABCC2 ABI3 ABLIM1 ACD ACOX2 ACSS2 ACTL10 ACTL7A ACTL8 ACTRT2 ADAMDEC1 ADAMTS7 ADAMTSL2 ADAP1 ADGRF4 ADGRF5 ADORA1 ADPRS AGR3 AGXT2 AHRR AK1 AKR1C4 ALPG ALPI ALPK3 AMBN ANGPT4 APOBEC2 APOC4 AQP7 ARHGEF38 ARMC12 ARSG ASB10 ASB8 ASGR1 ASPRV1 ATP11B ATP9A BAAT BCHE BCKDHA BGLAP BHLHA15 BIRC7 BSPH1 BTBD17 BTN1A1 C1QTNF2 C1orf35 C20orf144 C20orf204 C2orf66 C2orf80 C6 C8orf33 CABP4 CALML3 CALML6 CAMSAP2 CAPN2 CAV2 CBY3 CCDC116 CCDC154 CCDC158 CCDC190 CCL17 CCL2 CCL20 CCNH CD151 CD19 CD300C CD3D CD3G CD4 CD7 CDC42EP1 CDH16 CDK3 CDKN1A CEACAM19 CEACAM4 CELA1 CELF2 CES3 CETN1 CFAP157 CFAP90 CHRD CHRM4 CHRNA10 CIBAR2 CIDEC CIMAP1A CIMAP1C CIMAP2 CIMIP2A CIZ1 CLCNKB CLDN19 CLDN25 CLDN9 CLEC17A CLEC18C CLEC4A CLEC4F CLEC4M CLIP4 CMIP CNBD1 CNGB1 CNMD CNTNAP4 COL6A3 COPS5 CP CPLX3 CPN2 CPNE8 CPT2 CPXM2 CRACR2B CRIPTO CROT CRYAA CRYAB CRYBA1 CSHL1 CST11 CST5 CSTF3 CTBP1 CTRB2 CTSW CXCR5 CYP11B1 CYP19A1 CYP2C8 CYP2D7 CYP7A1 DCST1 DCST2 DEFB113 DEFB129 DEGS2 DEPP1 DES DHRS4L2 DHRS7B DMAC2 DMBX1 DNAJB8 EEF1D EFCAB9 ENPP2 EPOR EPS8L3 ERVFRD-1 ESM1 EVI5 FABP4 FABP6 FAM110D FAM169A FAM3D FASLG FBN3 FBP1 FBXL22 FBXL6 FBXW10B FBXW4 FCN3 FDFT1 FER1L5 FGA FGD2 FGFBP1 FKBP1C FLRT1 FOXN1 FOXS1 FREM1 FSD1 FUT2 FXYD4 GALC GALNS GALNT14 GALNT16 GARIN3 GAS2L2 GBP1 GBP2 GBP5 GDF10 GDI2 GDPD3 GFAP GGT1 GGT6 GH1 GIMAP5 GJA9 GJC2 GLYATL3 GNAT3 GNB3 GNGT2 GPIHBP1 GPR15 GPR15LG GPR179 GPR25 GPR35 GPR45 GRAMD4 GRIA2 GUCA2A GZMB GZMK HCAR1 HCRT HEXB HGFAC HIPK4 HJV HLA-DOB HOXB2 HRC HRH2 HSPB7 HTRA3 IBSP IFNA7 IFNL4 IKBKE IL2 IL27RA IL32 IMP3 IMPG2 INS INS-IGF2 IQCK IQCN IQGAP3 IRGM ISLR ITGB6 JDP2 KCNH5 KCNIP1 KCNJ1 KCNJ14 KCNK16 KCNK18 KCNQ2 KIAA1549 KLHL29 KLK14 KLRD1 KLRK1 KNCN KRT23 KRT39 KRT6B KRT6C KRT73 KRT79 KRT86 KRTAP1-1 KRTAP10-4 KRTAP10-9 KRTAP21-3 KRTAP4-8 KRTAP5-8 LACRT LAMB2 LBP LCNL1 LDB3 LENEP LGALS7B LHB LILRB5 LIM2 LRRC30 LRRC66 LRRN3 LTA LTB LY6G5B LY6G6C LY6G6D LY9 LYG2 LYPD2 LYZL4 MAG MAN2A2 MAP4K2 MAP6 MASP2 MATN1 MATN4 MBOAT4 ME1 MEGF11 MFAP3L MGAT3 MICAL2 MIER3 MLANA MLF2 MMEL1 MOGAT2 MPEG1 MRGPRF MRPL38 MSLN MSMB MTPAP MTSS2 MUC17 MYBPHL MYCBP MYH13 MYH6 MYO15A MYO7B MYOG MYOT MYOZ3 NACA2 NAPSA NCOR2 NCR2 NFKBIL1 NINJ2 NKPD1 NLRP6 NNMT NOL12 NOTCH4 NPC1L1 NR5A2 NUTM2F NXPE2 OAT ODF2 OMG OPLAH OPN5 OR10H4 OR10P1 OR12D2 OR14A16 OR1D2 OR2A12 OR2L2 OR4D10 OR4D5 OR5B3 OR6C1 OR6C2 OR6C70 OR6C75 OR6C76 OR6F1 OR6K6 OR6P1 OR6Y1 OR8D2 OR8U1 OSBPL5 OVOL3 PABPN1L PADI3 PADI6 PANX3 PCDH20 PCM1 PCOLCE PDC PDCD1 PDE8A PEX16 PHLDB1 PIGY PKD2L1 PKHD1L1 PLA2G2F PLA2G4D PLA2G5 PLB1 PLCB3 PLD4 PLEKHB1 PLEKHG4 PLSCR2 PMCH PMS2 POP4 POTEE PPM1A PPP1R1B PPY PRDM11 PREB PRKAG3 PRM1 PRR21 PRSS37 PSG1 PSMB11 PTDSS2 PTGDR PTGIR PTPRC PVALEF RAB25 RAB42 RACGAP1 RAG2 RAPGEF1 RAPSN RARRES1 RARRES2 RASSF9 RBBP8NL RDH12 RFNG RFPL3 RFTN2 RGS13 RGS21 RHO RLIG1 RNASE13 RNF223 RNF224 RPTN RSPH9 RUNX3 RXFP2 S100A3 S100A4 SACK1G SCAF1 SCG5 SCGB1C1 SCN4A SDCBP2 SEL1L2 SELP SEMA3B SENP8 SERPINB5 SFXN5 SGSH SHD SHROOM1 SIGLEC14 SIGLEC5 SINHCAF SIRPD SIT1 SLC13A4 SLC16A8 SLC22A12 SLC25A34 SLC26A1 SLC27A5 SLC34A3 SLC3A1 SLC40A1 SLC4A9 SLC51A SLC52A3 SLC5A9 SLC6A9 SLCO1B3 SLITRK6 SMARCA4 SMCO2 SMIM22 SNU13 SP6 SPART SPDYE4 SPEM1 SPEM2 SPIC SPINK1 SPMAP2 SRARP SRL SSTR3 STH STMN3 STOM STPG3 SULT1C3 SUSD2 SV2A SYCP3 TAAR1 TAF1L TAS2R10 TAS2R38 TAS2R41 TAS2R46 TAS2R7 TC2N TCAP TCF23 TEX35 TGFB1I1 THEMIS THOC5 THRA TM4SF5 TMEM213 TMEM235 TMEM270 TMEM89 TMPRSS4 TNFRSF13B TNFRSF13C TNFRSF25 TNNT2 TNS4 TOGARAM2 TOR4A TPSG1 TRAPPC3L TREH TREML1 TSPAN1 TSPAN4 TSPAN5 TTC34 TUBA8 TULP1 UBE2QL1 UNC13C VANGL1 VIL1 VN1R2 VPS51 VSIG8 WFIKKN1 WIZ XCR1 ZBED2 ZBTB46 ZDHHC19 ZNF446 ZNF469 ZNF717 ZP1 ZSCAN22
Column: Supplementary_material-Suppl.1-s1.xlsx-DMPs_HypoM_p_0_05_S4-Unnamed_4

Genes (409): ACP7 ADAMTS10 ADAMTSL2 ADAP1 ADGRA2 ADGRB2 ADGRD1 ADNP2 ADORA2A AHCYL1 AHDC1 AHRR AKNA ANAPC2 ANTKMT AP4M1 APOBEC3D ARHGAP33 ARHGEF10 ARHGEF16 ATG16L2 AXIN2 BAHCC1 BASP1 BATF BEAN1 BEST2 BOP1 BRAT1 BRD1 BRIP1 CAMTA1 CAPZB CBS CBX8 CCDC88C CCDC9B CD248 CD4 CD5 CD7 CDC34 CDC42BPG CDC42EP4 CDH4 CDH5 CDK3 CDR2L CDRT4 CELSR3 CEP72 CFAP299 CFAP74 CHERP CHID1 CHRNA10 CIBAR2 CLEC16A CLIC4 CNOT3 COL1A1 COL4A2 COL9A2 CORO1C CORO7 CPAP CPNE8 CRACR2B CROCC CSNK1G2 CTRB1 CTSW CXXC5 CYSRT1 DCLK3 DECR2 DEGS2 DENND2D DGKQ DGKZ DHX58 DIS3L2 DKK2 DLEU7 DLGAP4 DOK2 DOT1L DPYSL3 DPYSL4 DRC7 DUS1L DUSP2 EDDM3B EEF2 EHBP1L1 EIF2B1 EPHB3 EPPK1 ERGIC1 ERI3 ERICH1 ETV7 FAAH FAAP20 FAM174C FAM20C FAM222A FASN FBN3 FBRSL1 FER1L5 FGD5 FHL3 FMN2 FNDC5 FOXK1 FSD1 GABPB2 GAK GALNT9 GARIN3 GATA2 GFUS GJC2 GLIS1 GNG7 GOLGA3 GPANK1 GPAT4 GPC2 GPR152 GPR15LG GPR179 GPR35 GPSM3 GRIN2D GRK5 GRTP1 GTPBP4 GZMK HCAR1 HCN2 HCRT HDAC4 HEXIM2 HIP1R HIPK4 HLA-E HSF1 HTRA3 IGDCC3 IGFBP4 IKBKE IL17B IL27RA IL3 IL34 IMMP2L ING5 INTS1 INTS11 INTS15 IQCH ITPR3 JAKMIP3 JCAD KAT2A KCNN1 KDM4B KIF26B KIFC1 KIRREL1 KLHDC4 KLHL17 KLHL29 KLK14 KNDC1 LAPTM4B LEFTY1 LIPE LMF1 LMX1B LOC728743 LONP1 LPCAT1 LRFN1 LRP5 LY6G5C LY6G6C LY9 LYG2 MACROD1 MACROD2 MAFA MAP1A MAP1LC3A MAP7D1 MAPK15 MBD2 MBTPS1 MCAM MCPH1 MEGF11 MEGF6 METRN MEX3B MNT MON1B MPL MTA3 MTHFD1L MTOR MYBPC2 MYH7B MYO16 MYO7B N4BP3 NAALADL2 NAB2 NAPSA NCAPH2 NCR2 NDUFA11 NDUFS7 NKAIN1 NKX6-3 NLRP6 NMRK2 NOS3 NOTCH1 NOTCH4 NPBWR2 OVOL1 PCGF3 PDGFRB PDXK PEAK3 PER3 PGBD5 PHC3 PHOX2A PHYKPL PIEZO1 PIP5K1C PITPNM2 PKP3 PLCB2 PLXNB2 POLR2E POLR3E POR POTEF PPM1L PPP1R16A PPP2R1A PPP6R1 PRORP PRPF31 PRPSAP2 PSTPIP1 PTGFRN PTPN21 PTPRCAP PTPRE PTTG1IP PXDC1 QRICH2 QTGAL RAB25 RAB3B RAB40B RAB40C RAI1 RAPGEF1 RARRES2 RASA3 RASGEF1A RASSF2 RBBP8NL RBFOX3 RFPL3 RGS14 RHPN1 RMND5B RNF126 RNF130 ROGDI RPGRIP1 RPH3AL RTN4R RTN4RL1 S100A3 S1PR1 SACK1H SALL2 SBF1 SCAMP2 SCN4A SCRT2 SDCBP2 SEC16A SEMA6C SH3BP2 SH3TC1 SHC2 SIPA1L3 SIT1 SKI SKIC2 SLC1A6 SLC22A11 SLC28A1 SLC2A7 SLC32A1 SLC34A3 SLC35D4 SLC35F3 SLC44A4 SLC4A2 SLC52A2 SLC9A3 SLC9D1 SMPD3 SND1 SNRPF SOX15 SPOCK2 SPTBN2 SRRM3 SSRP1 SSTR3 SSU72 STK32C STMN3 SUFU SYNGAP1 TAF4 TAMALIN TAMM41 TAPBPL TBC1D16 TBC1D22A TBC1D24 TBCD TBL3 TCF23 TEX261 TIMP2 TM4SF1 TMEM131 TMEM175 TNFAIP3 TNFRSF13B TNFRSF13C TNFRSF4 TNK1 TNRC18 TNXB TOGARAM2 TOLLIP TOP1MT TP53AIP1 TPCN2 TRAF7 TRIM46 TRIM71 TRMT61A TRPM4 TSNARE1 TSPAN1 TTLL8 TUBB4B TULP1 UBALD2 UCK2 UGT3A1 ULK1 UNC13A UNC5B USP24 USP36 UVSSA VAC14 VPS37B VWA7 WASF2 WDR97 WDTC1 WIPF2 WIZ ZAP70 ZBTB17 ZBTB42 ZBTB46 ZC3H3 ZC3HAV1L ZCCHC14 ZDHHC1 ZFP41 ZFP69 ZNF362 ZNF469 ZNF485 ZNF512B ZNF518A ZNF616 ZNF628 ZNF783 ZNF792
Column: Supplementary_material-Suppl.1-s1.xlsx-S6_eforge_hypomethylated-Unnamed_8

Paper: PMC12097759
